Paper: PMC7491117
Source: Rummagene, which extracts columns of genes from supplementary tables. Genes are given as human symbols even where the study used another organism, and not in the table's order.

Column: 13046_2020_Article_1698.nxml--Protein
Caption: of HIFα. Current research has revealed many proteins that can regulate the stability of HIF-**1**  Proteins that Promote the Stability of HIFBclaf1AK4HER2YAPFOXA1BRCA1-IRISP4HA1TRIM44SOD3β-cateninGATA3
Genes (8): AK4, ERBB2, FOXA1, GATA3, P4HA1, SOD3, TRIM44, YAP1
